Paper: PMC5017206
Gene lists read by software from the paper's tables and supplementary files (Rummagene). Names were converted to human gene symbols, whatever the organism studied; row order is not kept.

Column: v1.xml-TABLE_1-Gene_symbol
Genes (30): PDE9A, PDHA1, ASS1, VASN, PRKX, MCCC1, TANK, PNRC1, SOX9, DUSP22, CPNE2, AQP5, ADORA2B, PLA2G4A, ARHGEF9, ARHGEF4, LDHB, GFOD1, SCPEP1, SLC25A27, COL4A4, C1orf198, SEC14L1, DAB2IP, PPARGC1A, NFIB, WNT6, CCDC93, VLDLR, SLC25A37
